Paper: PMC11613893
Source: Rummagene, which extracts columns of genes from supplementary tables. Genes are given as human symbols even where the study used another organism, and not in the table's order.

Column: 12964_2024_1959_MOESM1_ESM.docx-3-Gene
Genes (5): BBC3, SLC15A2, GAPDH, CDKN1A, TP53
